Gene lists read by software from the paper's tables and supplementary files (Rummagene). Names were converted to human gene symbols, whatever the organism studied; row order is not kept.

Genes (34): CTSD UBC FN1 ACTG1 NUP62 TMEM127 CDK4 HACL2 ANPEP MRPL11 APOA2 ACTB TMEM258 ENO1 PABPC1 SSRP1 SERPINA7 RACK1 TOMM20 SLC7A11 FASN NOTUM TIMM13 TUFM AJUBA HS6ST1 MRPS26 PSAP TXNDC5 PAPSS1 HNRNPD ATG9A PTRH2 CENPB
Column: v1.xml-Table_1-Symbol

Genes (10): A2M EEF1A1 AHSG FN1 EEF2 GPC3 C3 AFP HSP90AB1 ALB
Column: v1.xml-Table_2-Symbol

Paper: PMC13769058
